Paper: PMC13779702
Gene lists read by software from the paper's tables and supplementary files (Rummagene). Names were converted to human gene symbols, whatever the organism studied; row order is not kept.

Column: 12916_2026_5159_MOESM1_ESM.docx-0-ABCB1
Genes (32): ARID1A, BCL6, BRCC3, CBL, CD79A, CIITA, CSNK1A1, DDX3X, DPYD, EP300, ETV6, FOXO1, GSTP1, IL7R, KIT, LYN, MDM2, MSH6, MYOM2, NOTCH2, PAX5, PIM1, PRPF8, RARA, RPL10, SF3A1, SMC1B, SRSF2, SUZ12, TNFRSF14, U2AF1, ZAP70

Column: 12916_2026_5159_MOESM1_ESM.docx-0-ABL1
Genes (32): ARID1B, BCOR, BRINP3, CBLB, CD79B, CNOT3, CTCF, DDX41, DUSP22, EPCAM, EZH2, FOXO3, HAX1, INPP5D, KLF2, LYST, MECOM, MTHFR, NARS1, NPM1, PBRM1, PLCG1, PRPS1, RB1, RPS15, SF3B1, SMC2, STAG2, SYK, TP53, U2AF2, ZBTB7A

Column: 12916_2026_5159_MOESM1_ESM.docx-0-AKT1
Genes (32): ARID2, BCORL1, BTG1, CBLC, CDC25C, COL12A1, CTLA4, DHX15, EBF1, EPHA7, GATA1, HRAS, IRF4, KLHL6, MAF, MED12, MTOR, NCOR1, NQO1, PBX1, PLCG2, PTEN, RBBP6, RPS6KB1, SGK1, SMC3, STAT1, TAL1, TENT5C, TP63, UNC13D, ZMYM3

Column: 12916_2026_5159_MOESM1_ESM.docx-0-AKT3
Genes (32): ASXL1, BCR, BTG2, CCND1, CDKN1A, CRBN, CUL4B, DIS3, ECT2L, EPOR, FAS, GATA2, ID3, IRF8, KMT2A, MAFA, MEF2B, MTRR, NCOR2, NRAS, PCLO, PML, PTK2B, REL, RUNX1, SH2B3, SMN1, STAT2, TBL1XR1, TP73, USP7, ZNF292

Column: 12916_2026_5159_MOESM1_ESM.docx-0-ALK
Genes (32): ASXL2, BIRC3, BTK, CCND2, CDKN1B, CREBBP, CUX1, DKC1, EED, EPPK1, FAT1, GATA3, IDH1, ITK, KMT2B, MAFB, MET, MUC16, NF1, NT5C2, PDCD1LG2, PMS2, PTPN1, RELN, SAMD9, SLCO1B1, SMO, STAT3, TCF3, TPMT, VEGFA, ZRSR2

Column: 12916_2026_5159_MOESM1_ESM.docx-0-AMER1
Genes (28): ATG2B, BLM, CACNA1E, CCND3, CDKN2A, CRLF2, CXCR4, DNAH9, EGFR, ERBB2, FBXW7, GFI1, IDH2, JAK1, KMT2C, MALT1, NF2, NTRK1, PDGFRA, POT1, PTPN11, RET, SAMD9L, SMAD4, SOCS1, STAT4, TRAF2, VPREB1

Column: 12916_2026_5159_MOESM1_ESM.docx-0-ANKRD26
Genes (31): ATM, BLNK, CALR, CCR4, CDKN2B, CROCC, CXCR5, DNM2, EGR1, ERBB3, FGFR1, GNA13, IFNLR1, JAK2, KMT2D, MAP2K1, MLH1, MYBBP1A, NFKB1, NTRK2, PDGFRB, PPM1D, PTPRD, RHOA, SAMHD1, SMARCA2, SOD2, STAT5A, TERT, TRAF3, WAC

Column: 12916_2026_5159_MOESM1_ESM.docx-0-APC
Genes (31): ATRX, BRAF, CARD11, CD274, CDKN2C, CSF1R, CYLD, DNMT3A, EGR2, ERBB4, FGFR2, GNAS, IGLL5, JAK3, KRAS, MAP2K4, MPL, MYC, NFKB2, NSD2, NTRK3, PHF6, PRDM1, PTPRT, ROBO1, SETBP1, SMARCA4, SOS1, STAT5B, TET1, TSC1

Column: 12916_2026_5159_MOESM1_ESM.docx-0-ARAF
Genes (31): B2M, BRCA1, CASP8, CD28, CEBPA, CSF3R, DDR2, DNMT3B, EIF2A, ERG, FGFR3, GSKIP, IKZF1, KDM5A, LMO2, MAPK1, MS4A1, MYD88, NFKBIE, NUDT15, PIGA, PRKCB, RAD21, ROBO2, SETD2, SMARCB1, SPEN, STAT6, TET2, TTN, WT1

Column: 12916_2026_5159_MOESM1_ESM.docx-0-ARC
Genes (31): BCL2, BRCA2, CBFB, CD58, CHD8, CSMD1, DDX11, DOT1L, ELANE, ETNK1, FLT3, GSTM1, IKZF3, KDM6A, LTB, MAX, MSH2, MYH11, NOTCH1, P2RY8, PIK3CA, PRPF40B, RAF1, ROS1, SF1, SMC1A, SRP72, SUFU, TNFAIP3, TYK2, XPO1

Column: 12916_2026_5159_MOESM1_ESM.docx-7-Gene
Genes (66): ARID1A, ASXL1, ASXL2, ATM, BCOR, BCORL1, BRAF, BRCC3, CALR, CBL, CBLB, CEBPA, CREBBP, CSF3R, CTCF, CUX1, DNMT3A, EED, EP300, ETNK1, ETV6, EZH2, FAT1, FLT3, GATA2, GNAS, GNB1, IDH1, IDH2, IKZF1, JAK2, KDM6A, KIT, KMT2D, KRAS, MPL, NF1, NOTCH1, NPM1, NRAS, PDS5B, PHF6, PHIP, PPM1D, PRPF40B, PRPF8, PTPN11, RAD21, RELN, RUNX1, SETBP1, SETD2, SETDB1, SF3B1, SH2B3, SMC1A, SMC3, SRSF2, STAG2, SUZ12, TET2, TP53, U2AF1, U2AF2, WT1, ZRSR2
